Gene lists read by software from the paper's tables and supplementary files (Rummagene). Names were converted to human gene symbols, whatever the organism studied; row order is not kept.

Genes (292): NPDC1 KDR TNFSF18 RET OLFM2 LBP MTAP TNFSF8 ROR1 LRRC74A RNASE6 PGLYRP2 RPS4X FAH STAB2 OLR1 C6orf58 KLK5 FLT4 RABEPK ATF6 REG3A C1S C8A PNP COPS7B LMAN2 NOG COL28A1 ERBB3 DIABLO CTF1 CA6 SIGLEC7 NUDT8 C1QA FSTL4 PLA2G7 CHGA NDUFB11 RPL30 NELL1 CLGN RNASE1 TESC TIMP2 RPS3 TAC1 TGFBR3 AKR1A1 HTN3 CCDC126 MFAP2 CBLN4 TP53I13 FARS2 RAD51 DDR1 F2 LRFN1 HNRNPA2B1 TIMP1 EVA1C MATN3 CHGB PXDNL NPC2 CST3 CCL17 FLT1 SCP2D1 AHSG BPIFB1 CRIP2 PRG3 HSPA8 SPTLC1 APEX1 TNFRSF8 IL34 CD300C B2M SERPINC1 HYAL1 FCN2 COL18A1 IL20 OSM NAGPA KLK6 FCMR PCDHA4 IMPDH2 KLK13 MRPL58 S100A4 DSG1 CFH C1QBP DEFA1 ITGA1 REN LPO RETN RPS3A MCTS1 MSR1 PTPRJ ZAP70 C3 TNFSF15 BGN APOE CBX5 TF CFD ANXA2 IL5RA IGFLR1 IGFBP3 GZMB NPS PROS1 APOB HMGB2 MMP1 FCRL3 CBR3 CTSH S100A5 CELA2A CAMP A2M PCDH9 NEURL4 KLK8 VWC2 CTSV SPINK9 HK2 CFP FCRL1 NTS PCDHAC2 CD33 DCUN1D5 IL37 IGFBP6 PROC ASAH2 DNAJB14 VTN EFNB1 BMP7 CD177 CDH3 CTSC C1orf162 PCSK7 C1orf210 ERP29 TNFRSF19 NID1 DCBLD2 ITIH1 IMPDH1 CKAP2 PIK3C2A CLEC4M CSRP2 PTPN9 GDA PARVA OAF RECQL APLP2 TYRO3 APOH AURKB LTA4H CST2 EFEMP1 FN1 HBEGF VEGFA TFPI2 MSMB KIR3DL2 RFK IL9 CA10 TNFRSF11B NDUFB4 CHI3L1 C6 CDK5 FAM3B COL6A3 SEMG1 TNFRSF1B F10 CCL28 CDSN ENTREP1 MAPK9 NPTN CCL1 C1R NRP1 ERBB4 BIN1 CD22 FGA ADAMTS13 TPPP2 SERPINA4 WNK3 FKBP1B MAPKAPK5 CREG1 IL17F PTGDS ST3GAL6 CD36 EWSR1 B3GAT3 KLK3 NXPH1 INHBC NTRK2 AMIGO2 SERPINA7 ADAMTSL2 CLSTN3 ERAP2 TAGLN APOD NTRK3 ANK2 CCNH CCL3L1 DLL1 ATP2A3 LILRB1 ACP5 PPA1 LILRB2 YBX2 TFF3 LRP1B USP25 PIGR MST1R MPL SAP30 EGFR ATP1B1 COCH PPP2R3A HS6ST1 CYTL1 CD14 SFN TNFRSF1A CBR1 LY6G6C SERPINA3 CSF1R CD80 SLITRK3 STAU2 SUMO3 APOM PAPPA CA4 CHP1 PDGFRB PI3 MUL1 GFRAL SEMA3G LDLRAD4 LRIG3 DLD UBC STK16 TFF1 PCDHB4 FGF1 FAM107B CRLF1 TPST2
Column: 41598_2017_13858_MOESM3_ESM.xlsx-a_Annotation-FGFR1
Caption: Individuals with trisomy **2**  Supplementary File 2

Genes (996): BST1 MATK RSPO2 MAPK12 FCGR2B TNFRSF12A LIN7B BCAR3 CD109 FRZB HGFAC PLAT CA10 DYRK3 NOTCH3 TBP IDE LTBR GRN APOB IL34 EIF4EBP2 CA2 JAG1 ROBO2 WFIKKN1 EDAR C6 IL17B CA4 FGF2 MMP8 FCER2 PRSS3 EPHB6 LTA CLEC4M EPHA5 TNC LTA4H CAPG MAPK8 CST3 SELE DIABLO ETHE1 TPSG1 IL22RA2 LCMT1 PLCG1 TPI1 CRTAM MMP13 RPS6KA5 PSME3 PPY GREM1 MDM2 ANXA1 EDA2R EPHB4 MMP17 TNFRSF13C HSPD1 LDHB IL33R PAPPA LY9 PDE2A LCK SEZ6L2 CD274 KLK11 PI3 FGF1 LGALS8 PSMD7 CFL1 PARK7 CXCL13 IGFBP6 HNRNPAB GZMA HAMP PLAU ADAM9 WFIKKN2 HSD17B1 CCL2 SIGLEC6 SNRPF CKM ADAMTS5 IFNA2 CD86 PRKCG TIMP3 XPNPEP1 PTPN2 VCAM1 SLC25A18 TNFSF9 IL2RG BPI MFRP SOD2 CSF2 BTK FLT4 CNTFR IL37 ESD CKAP2 SIGLEC7 ELANE IL19 KLK7 GRAP2 ESAM LILRB2 SSRP1 POR SIGLEC1 HGF LYVE1 MAPK9 JAG2 LEPR IL10RB PTPN6 TIMP1 TF CCL27 CMA1 HJV RTN4 HBEGF ANXA2 CASP3 TNFRSF10A CCL14 UFC1 EPHA1 SLPI GSTA3 MBD4 CD4 PIM1 ACY1 AIP TNFRSF8 GDF2 CFHR5 IL1B RETN PDPK1 NTRK1 IL17D BIRC5 GPT LRRTM1 KLK3 TNFRSF4 OMD FGF23 MAPKAPK5 CNDP2 DPT RB1 PFDN5 CDH12 THBS1 PROK1 IL5RA AMH SELL EDA IL20 GP1BA IL3 DLL1 HDAC8 CDH6 SIGLEC9 SEMA6A PDE3A BDNF NOTCH2 HRG NBL1 TNFRSF1B CCL24 PPP3R1 KLK12 EIF4A3 CD209 IL7R HSPA1A KREMEN2 OCIAD1 IL2RA BCL2L1 SPARC F7 FCRL3 AKR1A1 SEMA3E CCL21 KIR3DL2 TMPRSS15 CNTN5 SCARB2 HAPLN1 TNFRSF11B AMN ASAH2 APCS ADAM12 MAPK13 ULBP3 IL1RAP PON1 CCL23 FGFR2 PPIE CD40LG PRKCI CSF3 PRKCA ECE1 VTA1 IL17RA FGF17 PROS1 TGFBI PECAM1 MRC1 EIF5 ENTPD5 CAMK2B PCNA PLA2G10 COL8A1 AIMP1 INHBA GHR BMX SERPIND1 OLR1 NAAA CPNE1 KLK4 CA1 TIMP2 GCKR COLEC11 CD300C SCARF1 EIF4G2 POMC PRSS22 DUSP3 CCL15 TNFRSF25 NR1D1 CD200 WNT7A ICOSLG CCL28 RAN SIGLEC14 ALCAM AGER LILRB1 ACAN IGFBP5 BSG LYZ ERAP1 IL4 FGF19 NRP1 OLFM4 RPSA JAM2 PRL MMP7 COTL1 CDH15 PLK1 PRKCZ PTK2 IL5 AGRP LRIG3 FLRT1 ENPP7 GFRA1 PDK1 CCDC80 KIRREL3 FAP LBP KDR F5 FCGR3B FCN2 TXNDC12 TGM3 PIK3CG DSC3 HIPK3 TACSTD2 SH2D1A PDXP KRAS CTLA4 RTN4R JAML CD163 C2 AFM DSG2 JAM3 IL27RA CD200R1 ACP5 CXCL12 RAD51 LEP CFP FN1 BGN CSK H2AZ1 ANGPTL4 AREG UNC5C PDE4D CST4 AIF1 ADAMTS15 SERPINA4 GFRA2 ADCYAP1 TPM2 CD226 SAA1 PGD PDGFC SET FGF6 CCL11 PRLR ROR1 CD33 KLK6 GFAP PPIA APOE SERPINC1 CD80 F9 ANGPT4 CXCL8 ANP32B F11 SMPDL3A C1S STK16 TYMS SHC1 DSG1 CXCL5 PAK3 ERBB3 AURKB CCL19 CASP10 ICOS MFGE8 ING1 IL15RA SHBG CHL1 PSMA2 CYCS ANXA6 ATP5F1B EPS15L1 FGFR4 HPX SPTAN1 C3 CCL22 NTRK2 EFNB3 VEGFC DAPK2 KLRK1 CA13 TNFRSF6B SPOCK1 NRXN1 VWF CCL25 CTSA AZU1 PES1 ACVRL1 TNFSF13B CFH PRKCQ CTSG TNFSF18 ADGRE2 CD55 CTSB ABL1 HIBADH GDF5 SERPINA6 IL1R1 FLT3 IL17RB CDNF METAP1 CHEK2 PRDX5 SRC LRP8 PLA2G1B PDGFA EFNA5 NANOG TBK1 IL20RA CLU FST FGFR3 IL4R AGT ERP29 RBM39 F3 IL13 TSLP TIE1 IMPDH2 BMP7 CDH2 MET GPC5 PRDX1 BRF1 DLL4 BMP1 TPM1 CMPK1 STIP1 ESM1 BCL2A1 ARSB IDS DKKL1 LCN2 SLAMF6 TOP1 KNG1 CXCL11 ANGPT2 FSTL3 PGF TNFRSF14 FAM107A KLRF1 NTRK3 PGLYRP1 H1-2 SELP IL11RA POSTN DCN PKM VIP UBE2N PSPN PDE5A MMEL1 UNC5D ECM1 FGF20 MATN3 CADM3 KPNB1 UFM1 MAP2K1 MMP1 CD84 SYNCRIP IFNL1 SHH GPC2 GNLY MAP2K4 SERPINA1 ERBB2 IL12RB1 TGFB1 IBSP GOT1 PDCD1LG2 IL17F ANGPT1 ADSL IL23R PPBP CXCL6 KPNA2 LGALS2 TPT1 PTK6 TKT ACE2 CCL13 KRT18 S100A9 BCAN GAPDH A2M ICAM3 CST2 TEK DHH NMT1 PRSS2 CRP TK1 GP6 TNFAIP6 HPGD CHRDL1 NCR3 NOTCH1 MIF PTN ARPP19 MAPK3 ALPL YES1 LAG3 TNFRSF21 ADAMTS13 MSLN AHSG UBE2L3 CNTN2 PLA2G7 DBNL FGF18 MBL2 TNFRSF19 UBE2I FCGR1A IGFBP4 IGFBP1 FER NACA CD36 METAP2 MMP9 SFTPD STAB2 TYRO3 CTSC SCARF2 NCR2 EGFR ADGRG5 FGF4 CAMKK1 NSFL1C NLGN4X FGF12 SNX4 CCL20 CASP2 CAMK2D BIRC7 TNFRSF13B FGF9 DCTPP1 PGK1 CFB SEMA3A SIRT2 CTSS HMGCR KIF23 SKP1 ANG PF4 CFI MATN2 HAVCR2 PRDX6 CX3CL1 APOA1 XRCC6 CLEC11A PEBP1 DKK3 ACVR1B SERPINE2 CAST PTEN NRXN3 EPHA10 PTHLH CST7 PLA2G2E KIR3DS1 MED1 PRKCB AGR2 PAK5 ADAMTS4 FOLH1 TNFSF11 HCK OPCML INSR KAT6A XCL1 PPIB GFRA3 CA7 MAPKAPK3 CFD CD48 TFF3 APP CD5L IL10 FGF16 EPB41 CSF3R ANGPTL3 GPI PLXNC1 TNFSF4 IL13RA1 PIGR CTF1 LGALS3 CCL5 STK17B NCR1 ACP1 RPS6KA3 FLT3LG BCL2 FABP5 F10 MMP3 MMP12 C5 CSN1S1 ADIPOQ PDGFB IGF2R IMPDH1 COMMD7 C9 PRTN3 F2 EPHA2 KLK13 BMPR1A CCN2 NTF3 TLR2 GCG IDUA GSN TFPI FASLG TNFSF8 CA6 CCL3 AURKA SFRP1 CST1 RPS3 STC1 NID1 MAPK1 MRC2 IL25 IL1RAPL2 ARTN MIA MSR1 IL6ST GZMB CDON LGALS4 PTGS2 CD22 WIF1 LTF PRKACA IGF1R CDH1 CXCL1 TGFBR3 CYP3A4 IL12RB2 MPL GDI2 HMGB1 RARRES2 CCL7 PDIA3 PPIF MMP14 LMNB1 TEC IL36R TNFRSF9 MDK CNTN4 CCL1 ALB TYK2 AK1 CCNB1 KLKB1 UCHL1 IL24 EREG IGFBP3 IFNL2 IL6 IL17A NPPB ADAMTS1 PPA1 AKR7A2 CSNK2A1 CRK SOD1 GPNMB NTN4 IL17RD CD207 SERPINF2 MMP10 PLG PAFAH1B2 SLITRK5 B2M BMP6 CPB2 HSD17B10 SORCS2 NAMPT GPC3 KLK14 KIT PDE11A PRKCD PRSS1 MAPK14 ENTPD3 CSF1R FCAR CLIC1 IL6R CAT GDF9 EPOR CLEC1B PA2G4 CADM1 MICA PYY DNAJB1 MMP16 IL16 APOD DYNLRB1 SBDS STX1A SERPINE1 IL22 INS FAM107B IL18RAP PLA2G2A PROC HAT1 COL18A1 L1CAM NRCAM CRLF2 CDC42BPB MST1 PGAM1 CNTN1 PCSK9 FUT5 PSMA6 SPHK1 IL17RC PTPN11 ZAP70 LGMN CD27 ERBB4 CTSZ SLAMF7 VEGFA EPHA3 CST6 TGFB3 ITIH4 FETUB IL11 CCL18 SPINT2 MEPE FGR LRRTM3 CKB BCAM FABP3 NTF4 DNAJC19 TGFBR2 FGF5 TNFSF15 CAMK1D MAPK11 SFN CCN4 THBS2 PTPN1 SERPINA3 ESR1 TGFB2 DYNLL1 CCL4L1 SCT RAC1 C1QBP NAGK LRPAP1 LY86 MB CHST2 PDE9A MAP2K2 NAPA KLK5 TPO NXPH1 NME2 ROBO3 PAK6 GZMH THBS4 EPHB2 ENG TNFRSF17 DKK1 SCGB2A1 CBX5 FGF10 CAMK2A TNFRSF11A MICB GNS DDC ULBP1 SPINT1 RET ICAM1 HDGFL2 RELT BMPR2 MMP2 P4HB FUT3 IL2 HNRNPK MPO IL3RA DDR1 FGG OSM CHST15 HNRNPA2B1 CHEK1 MAPKAPK2 HMOX2 LGALS3BP ABL2 IL18BP SPOCK2 IGFBP7 CXCL10 SERPINA7 ENTPD1 KLK8 NCAM1 IL7 CA3 ULBP2 CHST6 C1R LPO PPID SPARCL1 CCL17 LYN CRISP3 CDH3 CXCL16 GSTP1 DKK4 MDH1 EFNA4 KYNU MASP1 CDC37 REN NCK1 CDKN1B TPSB2 LAYN CST5 BOC MST1R IGFBP2 LCORL CHIT1 CALR FGF8 IL18R1 TNFSF14 PSMA1 CNTF IL1A IFNG FGF7 CA9 SPHK2 GRK2 CFC1 SPON1 RPS7 SERPINA5 SERPING1 RPS27A CTSV IGF1 CCL3L1 LSAMP BIRC3 NR3C1 TNFRSF1A ARID3A CCL8 PCSK7 HP PRSS27 NRG1 PLAUR C7 CDH5 FYN HTRA2 PDGFRB PDE7A CPE CAMK1 PLA2G5 SGTA COL23A1 TG CTSH RGMB CCL16 MSN NUDCD3
Column: 41598_2017_13858_MOESM2_ESM.xlsx-b_Validation_Study_1-GeneID; 41598_2017_13858_MOESM2_ESM.xlsx-c_Validation_Study_2-GeneID
Caption: In order to explore differences in the circulating proteomes of individuals with T2**1**  Supplementary File 1

Genes (41): CD22 CDH3 LBP NID1 SERPINA3 TNFSF8 MMP12 CTF1 DDR1 CFHR5 CHEK1 BMP7 CA7 FCRL3 TIMP2 KAT6A SHH CSF1R CKAP2 ERBB4 FN1 FAM107B IL20 TG SERPINA4 C6 WIF1 APOE LTA4H TNFRSF19 IL5RA CD36 PDGFRB APOB KLK12 IGFBP3 DIABLO F2 C1QBP PROS1 HNRNPA2B1
Column: 41598_2017_13858_MOESM2_ESM.xlsx-d_Study_Overlaps-46_elements_included_exclusively_in_Discovery_Study
Caption: In order to explore differences in the circulating proteomes of individuals with T2**1**  Supplementary File 1

Genes (106): GPI UBE2N GDI2 VTA1 MDH1 FLRT1 ARPP19 MFGE8 GPT MAPK14 MAPKAPK2 UCHL1 BCL2 IL3RA LYZ IFNA2 IGF1R SBDS WFIKKN1 CAMKK1 ANGPTL3 DBNL HBEGF PA2G4 PPIA TKT FGF4 IFNG HPGD UBE2I PTPN11 TK1 PPID JAM3 CNTF JAM2 SPHK1 PRSS3 IDE DUSP3 AIP MAPK1 CPNE1 IL2RG CCL23 AMH ULBP3 PSMA6 CASP3 PGD SH2D1A PDE5A VIP PEBP1 CD207 NCR2 MAPK3 CXCL8 IL1RAP DNAJB1 FGF17 PRKCI FAM107A SKP1 KIF23 METAP2 NOTCH1 UBE2L3 BIRC5 ALCAM RPS6KA5 STIP1 AZU1 RAN PDXP FAP AREG FGF7 CA10 GAPDH YES1 CSK PAFAH1B2 PAK6 GPC5 FGF16 NMT1 IL1A PPIF CCN2 MIF NAPA EDAR PKM NCAM1 CLU FGF6 NUDCD3 ARID3A TPT1 PTPN6 IFNL1 VCAM1 AKR7A2 ADSL TPI1
Column: 41598_2017_13858_MOESM2_ESM.xlsx-d_Study_Overlaps-260_elements_included_exclusively_in_Validation_Study_1
Caption: In order to explore differences in the circulating proteomes of individuals with T2**1**  Supplementary File 1

Genes (111): UNC5C CCL11 TNFSF13B PDE3A SPARCL1 CD209 IL18BP CD226 PIK3CG GFRA3 IGFBP4 AGRP LGALS3BP BSG GSN NTN4 TNFRSF4 SLPI GFRA1 PDCD1LG2 F3 SMPDL3A IL36R CCL7 DCN FCGR1A IL15RA C9 EPHB4 PTN TGM3 TFPI PDE11A CD300C C2 PPP3R1 STK17B KLK8 PRKCD MASP1 IGFBP1 MMP2 PPY CTSS ABL2 MATN2 RTN4R CAMK1 CD84 CD55 PYY DYRK3 CMPK1 GFRA2 TIE1 SELL KLK11 CST6 SERPINE2 ADCYAP1 IL5 CCN4 EPHA10 FSTL3 MET ADGRE2 FGFR4 OPCML IL1R1 BCAR3 IGF1 CXCL12 TNFSF14 SPARC DPT DKK4 GCKR TXNDC12 ADAM12 NRXN3 IL3 CTSZ PPBP FCGR3B THBS2 HSD17B1 F5 DKKL1 EPHB2 RELT KLK14 LGMN MMEL1 PRSS27 CDH6 NBL1 CTSB ENTPD5 MSR1 CDC42BPB CDH15 PPIB KPNA2 ANGPT1 MAP2K2 PLA2G10 LCN2 EFNA4 CAMK1D FYN PAK5
Column: 41598_2017_13858_MOESM2_ESM.xlsx-d_Study_Overlaps-114_elements_included_exclusively_in_Validation_Study_2
Caption: In order to explore differences in the circulating proteomes of individuals with T2**1**  Supplementary File 1

Genes (75): A2M MATN3 ENG CCL3L1 C1R CCL1 PPA1 LRIG3 EGFR NXPH1 SEMA6A KIT IMPDH1 AHSG RAD51 ING1 AKR1A1 CA4 TNFRSF8 OSM FOLH1 PIGR ENTPD1 SOD2 PRDX1 MAPK9 TNFRSF11B TNFSF18 FGF1 RPS27A TNFSF11 F10 TYRO3 SIGLEC7 LRRTM1 IL17F CA6 LPO CTSC ASAH2 ERBB3 CFH RPS7 CNTN4 CTSV IL34 PAK3 LILRB2 RET SERPINC1 ADAMTS13 ZAP70 FCN2 CBX5 PAPPA RPS3 MST1R PLG KLK3 CD80 REN CLEC4M NTRK2 MPL KLK6 PLXNC1 LILRB1 C3 PCSK7 IL37 ERP29 NTRK3 ACP5 IMPDH2 KLK5
Column: 41598_2017_13858_MOESM2_ESM.xlsx-d_Study_Overlaps-79_common_elements_in_Validation_Study_1_and_Discovery_Study
Caption: In order to explore differences in the circulating proteomes of individuals with T2**1**  Supplementary File 1

Genes (17): FLT4 PLA2G7 IL10RB TIMP1 ROR1 KIR3DL2 COL18A1 STK16 DSG1 PI3 VEGFA CCL28 CTSH CST3 TNFRSF1B DLL1 APOD
Column: 41598_2017_13858_MOESM2_ESM.xlsx-d_Study_Overlaps-18_common_elements_in_Validation_Study_2_and_Discovery_Study
Caption: In order to explore differences in the circulating proteomes of individuals with T2**1**  Supplementary File 1

Genes (30): C7 LY86 DKK1 RARRES2 C5 RAC1 HSPD1 RGMB MRC1 LGALS3 TYK2 MMP3 TEC FGF19 TNFRSF11A OCIAD1 PLA2G2A PDIA3 NRP1 BMP6 PDE2A HDAC8 MB FLT3 ITIH4 CADM3 SPOCK1 SEZ6L2 MDK SELE
Column: 41598_2017_13858_MOESM2_ESM.xlsx-d_Study_Overlaps-32_common_elements_in_Validation_Study_2_and_Validation_Study_1
Caption: In order to explore differences in the circulating proteomes of individuals with T2**1**  Supplementary File 1

Genes (19): KDR SERPINA7 SFN TGFBR3 MMP1 LTBR CCL17 TFF3 CCL8 ANXA2 CFP C1S RETN TNFRSF1A IGFBP6 NOTCH3 STAB2 B2M AURKB
Column: 41598_2017_13858_MOESM2_ESM.xlsx-d_Study_Overlaps-22_common_elements_in_Validation_Study_2_Validation_Study_1_and_Discovery_Study
Caption: In order to explore differences in the circulating proteomes of individuals with T2**1**  Supplementary File 1

Genes (11): RET ZAP70 CXCL10 FCRL3 TNFRSF1A FGFR1 IL17A VEGFA IL10 TNFRSF1B IL6
Column: 41598_2017_Article_13858.nxml--Protein
Caption: to the increased prevalence of autoimmune diseases, myeloproliferative disorders, and leukemias in individuals with T2**1**  Medical conditions associated with differentially abundant proteins identified in this studyFCRL3Complement (C1QA, C1S, C1R, C3, C6)IL-10IL-17IL-6IP-10M1 Amiopeptidases (ERAP2)TNF-αTNFRSF1ATNFRSF1BVEGFZAP70FGFR1RET

Paper: PMC5665944
